Paper: PMC11253502
Gene lists read by software from the paper's tables and supplementary files (Rummagene). Names were converted to human gene symbols, whatever the organism studied; row order is not kept.

Column: 40364_2024_Article_610.nxml-Table_1-CD_marker
Genes (14): CD226, CD244, KIR2DL5A, KIR2DS1, KLRC2, KLRK1, LAIR1, LILRA5, NCR1, NCR2, NCR3, PDCD1, SIGLEC7, SLAMF6
